Gene lists read by software from the paper's tables and supplementary files (Rummagene). Names were converted to human gene symbols, whatever the organism studied; row order is not kept.

Genes (46): E2F7, NBN, EPHA10, HYDIN, NT5E, CHL1, DNAJC3, MUC16, PDE10A, WFS1, SPANXN3, NEXMIF, ZNF721, CA1, NUMB, ZC2HC1C, NDC80, OR5T1, ENOSF1, RAG1, OR51G2, TSSK2, TTN, TGFBR2, ERBB4, NRXN1, MAN1B1, MRPL18, ADGRB1, OR2W1, CCDC32, COL11A1, ZFPM1, VWA3A, ARID2, NCAM1, TTC3, POLRMT, RYR2, ZNF717, CPSF7, ZFYVE16, TP53, MIER2, THSD1, IGFN1
Column: oncotarget-07-43894.nxml--Gene
Caption: Twenty-five non-synonymous somatic SNVs and **2**  somatic mutations identified by WES in secondary cancer siteEPHA10COL11A1IGFN1RYR2NRXN1TTNERBB4CHL1ZNF717ZNF721WFS1OR2W1NT5EPDE10ACA1BAI1OR51G2RAG1OR5T1CPSF7ARID2THSD1NUMBZC2HC1CC15orf57VWA3AZFPM1TP53ENOSF1NDC80MIER2POLRMTMUC16TTC3TSSK2KIAA2022SPANXN3TGFBR2E2F7DNAJC3NBNMRPL18ZFYVE16HYDINMAN1B1NCAM1

Paper: PMC5190066
